Gene lists read by software from the paper's tables and supplementary files (Rummagene). Names were converted to human gene symbols, whatever the organism studied; row order is not kept.

Genes (8): ABL2, CDIP1, MYCL, SH3KBP1, TP73, TPT1, TSG101, USP40
Column: fgene-14-1096929.nxml--Gene_Symbol
Caption: tissue during aestivation: 1879 SE, 165 A5SS, 176 A3SS, 1504 MXE, and 15 RI (**Table 3**)  Select differential alternative splicing eventsTP73MYCLCDIP1TPT1ABL2LOC122790735SH3KBP1TSG101USP40

Paper: PMC9886888
